Paper: PMC12139184
Source: Rummagene, which extracts columns of genes from supplementary tables. Genes are given as human symbols even where the study used another organism, and not in the table's order.

Column: 10194_2025_2075_MOESM1_ESM.xlsx-TableS5-1_2-MR-eqtl-Table_S5-1_The_result_of_forward_MR_analysis_between_lactylation-related_gene_expression_and_migraine_FinnGen
Genes (8): SIRT3, SLC16A7, EP300, LDHA, SLC16A1, SIRT1, LDHC, SMARCA4
